Paper: PMC12165791
Source: Rummagene, which extracts columns of genes from supplementary tables. Genes are given as human symbols even where the study used another organism, and not in the table's order.

Column: jci-135-181464-s298.xlsx-Fig_5E-gene
Genes (42): CCL2, CDKN1A, XAF1, KRT6A, S100A9, KRT6B, GBP2, B2M, KRTDAP, ISG20, BST2, IFI6, KRT17, PERP, HLA-DRB1, HLA-DRA, GBP1, KRT16, GAPDH, S100A8, RSAD2, SAA1, MYC, PSMB8, STAT1, IFITM3, WEE1, IFI27, CXCL11, KRT1, S100A7, IFIT3, KRT15, MX1, DSP, KRT6C, CCL5, CXCL10, CXCL9, RORA, ISG15, CD74

Column: jci-135-181464-s298.xlsx-Fig_5H-ligand
Genes (11): COL4A1, HLA-DRA, FN1, HLA-E, ICAM1, HLA-A, HLA-C, HLA-B, HLA-DPA1, HLA-F, HLA-DRB1

Column: jci-135-181464-s298.xlsx-Fig_5H-receptor
Genes (8): CD8A, SDC4, LAG3, KLRC1, SDC1, ITGAL, CD4, CD44
